Paper: PMC3042900
Source: Rummagene, which extracts columns of genes from supplementary tables. Genes are given as human symbols even where the study used another organism, and not in the table's order.

Column: 1472-6947-11-6.nxml--Gene
Caption: bladder cancer development. The results of the reference standard analysis are listed in Table **4**  Recall Results with Reference Standard (TP = True Positive; FN = False Negative)FGFR3XPDRAG1TP53MTCYBHRASNAT2RB1TSC1ATMTGFB1MDM2ERBB3Recall
Genes (13): ATM, ERBB3, ERCC2, FGFR3, HRAS, MDM2, MT-CYB, NAT2, RAG1, RB1, TGFB1, TP53, TSC1
